Paper: PMC5220457
Gene lists read by software from the paper's tables and supplementary files (Rummagene). Names were converted to human gene symbols, whatever the organism studied; row order is not kept.

Column: BMRI2016-9872138.nxml--Targets_genes
Caption: given by 2−ΔΔCt, using the comparative threshold cycle method as described in Applied Biosystems. **Table 1**  Primers used for real-time PCRForwardGAPDHTLR3TLR7TLR8MDA5RIG-ITLR9IFI16DAIcGASIFN-αIFN-βMx1OAS1ISG15
Genes (11): ZBP1 RIGI TLR3 ISG15 TLR9 TLR7 OAS1 IFI16 IFIH1 GAPDH TLR8
